Paper: PMC8636996
Source: Rummagene, which extracts columns of genes from supplementary tables. Genes are given as human symbols even where the study used another organism, and not in the table's order.

Column: main.nxml--Test_set
Caption: test errors (in terms of RMSE) from MUfoldQA_Gr pretrain pipeline are shown in the **Table 1**  MUfoldQA_Gr pretraining cross-validation results measured in RMSECASP5CASP6CASP7CASP8CASP9CASP10CASP11CASP12
Genes (8): CASP6, CASP10, CASP8, CASP7, SCAF11, CASP5, CASP9, CASP12
